Paper: PMC8017017 (part 1 of 2)
Gene lists read by software from the paper's tables and supplementary files (Rummagene). Names were converted to human gene symbols, whatever the organism studied; row order is not kept.

Column: 41467_2021_21917_MOESM4_ESM.xlsx-Supplementary_Data_5-Transcription_factor
Caption: is involved in higher-order cognitive functions that have likely undergone marked changes in human evolution**1**  Supplementary Data 1-19
Genes (202): LHX3, ZNF354A, NRF1, MYB, NFE2, ZBTB48, ELK1, ZNF341, MAFK, RELB, ZBTB18, LEF1, HNF4G, ZBTB7A, BATF, BATF3, PBX2, ZNF146, ETV2, MZF1, ZNF76, NFIC, ZNF257, YY1, ELF2, MAX, TCF3, EBF1, TCF4, ZNF250, NR5A2, TCF12, ZNF418, TEAD4, ESRRG, PRDM6, NR5A1, NEUROD1, ZNF281, FEZF1, HOXA13, ZNF143, NKX6-1, FLI1, ATF4, ZNF490, ZNF563, ZIM3, INSM1, HIF1A, PPARA, RFX5, ETV5, ASCL1, TFAP2B, NKX3-1, POU3F2, PKNOX1, ZNF350, MAFG, ZNF394, ZFP82, ELF1, TFAP2C, OTX2, ERG, TAF1, CTCFL, MXI1, E2F6, FOXP1, CEBPG, GATA6, REST, IRF8, HNF1A, ZNF136, VDR, CREM, HINFP, SNAI1, FOXA3, MBD2, IRF3, PPARG, ZFX, AIRE, GABPA, FOXC1, PBX1, VEZF1, OSR2, NFATC1, NR2C1, E2F3, IRF9, E2F1, MYCN, AR, ZFP42, ATOH1, ETV1, MYF6, MYC, ZBTB14, POU1F1, NKX2-5, NFKB2, TFDP1, TFAP2A, MECP2, ZFP28, FOXM1, RFX1, ZNF667, ALX1, FOXK1, MEF2D, EPAS1, TFAP4, MECOM, OLIG2, MAFB, ARID5B, MAFF, BHLHA15, CLOCK, ZNF260, ELK4, ZNF85, ZNF467, DBP, SOX4, NFKB1, ZNF586, GRHL2, SOX2, FOXO4, E2F2, TEAD1, MYOG, FOXJ2, HOXB13, SOX17, ZNF8, STAT2, HOXA10, ZIC3, SMARCA1, RFX2, FOXJ3, IRF7, ATF6, FOXO1, ETV4, PATZ1, GATA3, FOXA1, PTF1A, MEF2A, ZNF549, CEBPE, NKX3-2, ELF5, NR2C2, FOXQ1, ZNF335, IRF1, ZNF547, TBXT, SRF, ETS1, SOX5, HNF1B, ZBTB6, FEV, MEF2B, DUX4, IRF2, HIC1, NHLH1, ATF2, ZNF263, ARNT, ZBTB33, PBX3, SRY, HLF, NR2E3, LYL1, CTCF, NEUROD2, GLI3, NR1H4, THAP11, TBP, MYOD1, RBPJ, E2F4, POU2F1, MEF2C, TGIF1

Column: 41467_2021_21917_MOESM4_ESM.xlsx-Supplementary_Data_11-Enrichment_FDR
Caption: is involved in higher-order cognitive functions that have likely undergone marked changes in human evolution**1**  Supplementary Data 1-19
Genes (143): KBTBD12, DCUN1D2, TRAM2, AKAP13, MYLIP, ITGA9, SGK1, DNAJC5B, MSANTD1, ASAP2, RNF4, BACE2, SPDL1, CFAP251, TRPM2, RFTN1, TRAPPC3, PTPRZ1, DENND5B, TBC1D14, FDFT1, SLC15A3, MYH15, MAN1B1, FHIP2A, TOP1MT, GMDS, NFIB, NELFA, CFAP77, CCDC3, ALPK1, TFAP2E, TARS3, NSD2, TADA2B, FNDC1, GOLGA4, NISCH, NEIL2, TNKS, KIAA0232, MYT1L, PHRF1, PEX14, TAGAP, RERE, MYL12B, MARK3, CYC1, INIP, NEUROG2, ZNF34, CFLAR, ITGB2, RPH3AL, RPGRIP1, PACSIN1, PIK3C2B, KANK1, FOXP1, BRD8, MYOM1, NLRP1, SPTBN2, WDR27, APLF, RGMA, HSF1, GFPT1, XRCC5, VPS37C, IL6R, CRAMP1, GTF3A, MGLL, DNAJC22, AHNAK, RRS1, NIF3L1, PTK2, FGD4, ZSCAN32, RPUSD4, N4BP1, SALL1, GAK, IFT140, CCNYL1, OXNAD1, EIPR1, LONP2, CEP295, PIK3R1, DENND3, TGIF1, CRYL1, PTPN4, KDSR, NUDT5, SMIM2, RUVBL1, HTT, MEF2A, ATRNL1, HDAC4, AIPL1, KCNH3, TOP6BL, GATB, TMEM109, LRRC28, CDC40, NXN, DEAF1, PNPLA7, ANK1, SLC43A2, RSPH3, DDX25, THRAP3, METTL24, ZNF75A, PIP5KL1, CFAP221, RHOF, TTC7B, FANCC, PDIA6, RPS6KA2, CIROZ, CACNA1B, MORN3, RPN1, SNRPA1, EFHC1, HSDL2, SCGB1A1, TSC22D1, PCSK6, BBX, XPO4, SLIT3

Column: 41467_2021_21917_MOESM4_ESM.xlsx-Supplementary_Data_16-Gene_symbol
Caption: is involved in higher-order cognitive functions that have likely undergone marked changes in human evolution**1**  Supplementary Data 1-19
Genes (2128): GRM7, PI15, SYT2, ZNF28, CLTCL1, VEGFC, SLC35G1, TRPM6, GALNT7, RPS6KA2, DYNC2H1, PRKCA, LRP1B, SYNPO2, SVEP1, P3H2, SDR42E2, MFAP5, NARS2, THOC3, ADAM33, TCF7L1, CNGA3, TCAIM, ARHGAP31, CSF1R, MME, PALS1, CALCB, STON2, IFT88, LIPI, CYP4F22, AKR1E2, CCDC148, RIGI, CX3CR1, TTC29, CYP2B6, PTPRQ, SYT9, EEFSEC, BBX, OXTR, PLA2G4D, ADCY10, SLC10A7, MMAB, TIPIN, SLC1A6, MYH11, GPR137C, SCLT1, ZIC5, LARP1, ERG, OLFM3, SLC35F1, SPAG16, MGAT4D, RPTOR, KIAA1217, AVPR1A, SULT1E1, MINAR2, CYP27A1, ADAMTS18, NXPH2, GC, ADAM2, CD5L, TLCD3A, CCDC134, CYP2C8, TEAD4, PAPPA2, COL4A1, ARID5A, GNA12, ZNF442, CTSK, GCNT1, WDFY4, KIAA2012, LEPROTL1, MYO1E, C1orf87, COL28A1, ILDR1, PADI4, TRIM69, KLHL32, NEXN, SLK, FAT4, VWC2L, C4orf17, VTCN1, TK2, CDH4, TRPM3, CDC42EP3, IQGAP2, CHST9, SLC9C1, CNTN6, SLC16A1, SCAMP1, ULK4, OGN, IGSF21, GBE1, KCNE4, PCDH15, ZPLD1, FAM167A, SEMA3F, NUBPL, EFCAB5, SASH1, CDH13, SLC9A2, LRIT3, IGF2R, CXCL13, ARHGAP29, HPSE2, EML6, PREX2, SHC4, TNFRSF19, DCC, MERTK, DPYS, CMSS1, SLC16A12, IL33, TMPRSS7, SPINK5, CRACR2A, PLA2G4E, RAD18, PARD3B, ALDOB, NLRC5, MYO1H, OPRK1, MTHFD2, PCOLCE2, SLC9A4, CLEC2D, SHROOM3, HYCC1, ZDHHC13, MELK, SPOCK3, PXDC1, MMP26, LAMC3, RHOBTB3, CFTR, ABTB3, IYD, SLC25A24, TULP4, GALNT10, SPP1, CDR2, TLL1, TEAD1, CTNNA2, GALM, TUBD1, RGS22, RND3, PAX7, RNLS, ITGA1, NFIA, ELF1, DDX60, EBF1, FBXW8, PLAG1, LAMC2, CYREN, VEPH1, CFAP58, DAB2, SPIDR, TPBG, WDR59, TBPL2, RSPO3, ZGRF1, OSTM1, IGSF3, PON2, ZFHX3, ZNF18, CFAP95, DAZL, FAM163A, CIB4, HYAL4, METTL4, ASTN2, TRMT10B, TRMT9B, HERC5, CLDN11, HPN, FARP1, SLFN12L, TNFRSF10B, IL18RAP, ATP6V0D2, NR5A2, GCNT3, WDR27, AMN, PACRG, GNA14, CDC20B, PTH2R, ADRA1A, GATA4, ADGRV1, TMA16, FER1L5, COL14A1, ALDH1A1, CD163, WRN, CCT6B, SYNPR, NDUFAF2, PTGR1, SEMA3C, PLOD2, RIPOR3, FBXO8, SUGCT, SERGEF, NOX4, VSX2, NRG4, KYAT3, MALRD1, RALGAPA2, DZIP1L, PEX7, LACTB2, RIPOR2, ZNF541, APCDD1L, MCM10, GRIP1, PLA2G7, GRIK4, PIK3C2G, SAMD5, APAF1, STAC, CCDC34, PAOX, MKI67, ALOX5AP, RXFP1, PDE6D, MLLT3, YAE1, DMGDH, ACSM1, CARD11, MRPS9, CAST, FKTN, USP31, WDR7, PIP5K1B, MIPOL1, FYB2, CUX2, RTP5, M1AP, PGR, PLG, COG5, PTPRZ1, CIMAP2, PARVB, CCDC81, NPSR1, B4GALNT3, CDKAL1, TRIM44, DCTD, EPB41L2, ELSPBP1, BLTP1, ZNF366, FSTL5, DEUP1, KIF6, DENND1B, SH2D1B, HYDIN, TMC2, AK7, RAI14, GLYATL1, ARHGEF39, BCAT1, KAZN, C8orf88, GALNT6, EMILIN2, EFEMP1, CEP126, TMEM38B, LDLRAD4, ST3GAL3, CCDC122, SLCO3A1, DDR2, SLC16A9, RELN, PRKD1, ZWILCH, KDM3A, STAG3, TREML1, TPRG1, RIN2, DDAH1, NR6A1, DNAH3, BFSP1, LAPTM4A, ADGRL4, VNN2, FAM194C, ACACB, ITSN2, FGF12, SLC22A2, TDRD1, A1BG, RFC3, LRGUK, TNFRSF11B, ZNF114, TRPC6, DDX43, ANO5, SLC4A4, FXN, AGBL4, PPP6R3, CYB5R2, ACSBG1, ST18, HMCN1, IGF2BP2, SLX4IP, AKR1D1, SNCAIP, ART1, ALDH7A1, ADAMTS20, CCR1, NBEAL1, SCFD2, MORN2, STK4, HOMEZ, CLNK, CLDN14, VDR, CLCA4, KCNH8, PLXDC2, ARHGEF33, RCVRN, TXNRD1, C11orf58, SH3GL2, TMEM171, EPB41L5, BBS2, WDR72, SPATA17, NEIL2, CYP4F2, PLCB4, PDGFRA, ZNF639, SNTB1, HLA-F, RIN3, MDH1B, BMP2K, LIPJ, CAV2, TAF2, RFX4, WDR37, GANC, SLC7A7, GPC6, TCERG1L, SLC28A1, FREM3, ZSCAN23, DDIAS, TNS3, WFDC3, B3GAT2, TAF3, PRKCB, FGA, CORO2A, CCDC63, CASP8, ZNF407, PRSS55, FGF10, SLC47A2, MAIP1, CXADR, SLC22A1, CFAP161, CERKL, SIRPB2, TET2, CRPPA, RIMS1, TFAP2D, LYPD6, KCNE3, MYEOV, PCYT1A, ITK, TMEM212, PCCA, KCNMB1, CDC25A, KPNA3, UPK1A, CYP4F11, TSNARE1, STK32B, AK9, MDFIC2, SLC9A9, SLC8A1, ANO4, SAMD3, CCDC62, C1QB, KCNIP4, CD58, PRKCQ, LHFPL2, MINDY3, ALDH2, MEI4, EREG, NT5DC2, GRM1, CD36, NEK7, TGFBR1, ERICH3, ALK, PCSK2, MYO5C, PUS10, FAM24B, ANO1, TFEC, THBS4, SLIT3, PDE8A, BANK1, PLIN1, CNTN5, KIF14, EFHD1, SLC9B2, DNMT3B, WWOX, SPOPL, JUP, EMP1, SCN7A, HHAT, PDHX, C8orf34, ACAN, SLC2A2, CTBS, DCDC2, EEPD1, KCNQ1, DRAM1, WSCD1, RAD51C, TES, FLI1, SPAG1, ZNF367, AREL1, CPSF3, TMT1A, FOXP2, IRAG1, MIOS, KLK3, SYT10, CNBD1, OLFML2A, SDK1, SMIM3, COL25A1, SSPN, EFL1, INTS7, ICAM2, PARN, GYPA, MORC1, AKR1B10, GATA3, CENPF, CYP19A1, ZIC4, KCNJ15, STAB2, COLEC10, TSPEAR, PHF10, AFAP1, CNIH3, ZNF438, ITPR2, IL36R, PLCL1, MED13L, FREM2, SVIP, COMMD10, NUP210L, TAF1B, C12orf60, TYMS, FOXL1, CD44, SLC1A2, NLGN1, WIF1, GLP2R, FBXL20, ITGA2, CKAP4, DGKD, HSDL2, CLCA1, LGALS3BP, BCAS1, NR3C2, EEF2K, MREG, GCK, RORA, ERICH2, DPP10, PIWIL2, NME7, CAPN13, NEDD1, SCNN1A, TFPI, C6orf52, MROH9, TLL2, DEPDC1B, PTGER3, RBPJ, TMED3, CDH17, PHTF2, ITGA3, RNGTT, SPTLC2, BLTP3B, MGAT5, SLC6A2, RCOR1, UPP2, SYCP1, LCT, TRPA1, VWF, TBX3, PDGFD, ARNT, SH3RF3, TAGAP, COL6A3, ST14, FANCM, GJB6, PI4K2B, PARP11, SNTG2, STAP1, ITPKB, ACAP2, BNC2, NABP1, KRT75, EYA4, CREG1, DDX59, THSD4, TTC23, ZFP36L2, RGS12, PANX1, RNF135, TRPV4, SERTAD2, ANO7, GALNTL6, GLI2, GPR176, NPHP1, FANCD2, KCNIP1, MAL2, PCED1B, ZSWIM5, CDYL, RCBTB1, ACVR1C, SUMF1, STARD6, CAV3, NOD1, WHRN, RXRG, CD163L1, ITPRID1, RIT2, MRPL48, KIRREL3, FMOD, ZFP64, FAM107B, NPRL3, CRACD, WNT8B, FGGY, PDE9A, EXO1, NELL1, MPP4, FOXB1, MAPKBP1, CES2, RSRC1, TNS1, C1QTNF2, EPM2A, UTP23, NET1, SFRP4, MTPAP, SLC7A13, CHKA, SENP7, MEIS1, DRC7, KANK1, ZCCHC4, SLC35D2, SLC26A5, TMEM45A, SEMA3A, ATG4C, EYA1, SPATA1, MAPDA, LAMP3, DOCK5, IRF8, TENM2, BBS4, PLCE1, DIS3L2, PCMTD2, AGXT2, RUFY4, SEC22A, PLBD1, AFP, CFAP91, PEBP4, TFDP2, DENND2B, CCDC152, FLVCR2, WEE1, POMC, NAALADL2, PLPP2, C7, ST8SIA1, THSD7B, THADA, LAMA1, ADAMTS14, OR52A1, RGS20, TOX2, LVRN, METTL13, CDH6, ENPP2, GABRG1, CLIP4, SLC13A1, NOX5, SLC19A3, FHIT, ADAMTS17, SEMA6D, SULF1, SLC12A8, LAMA2, GPHN, MYO1B, TAFA4, E2F5, SPAM1, C10orf90, NFATC2, NRSN2, MCC, TNNI1, CDH12, PARPBP, C3orf70, PSMA1, DSCAML1, SPMAP2L, ASB1, TSPAN14, GNGT1, C4orf33, BANP, RGS3, PDE10A, CCDC27, LHFPL3, NAV2, SHCBP1L, JRKL, DNAH10, GRAMD2A, CACNB2, SLC38A6, KLF12, FYB1, MS4A8, COL12A1, SLC47A1, GALNT12, CD300A, TRIP13, TBXAS1, PPP1R3B, AQP8, MRPS22, ALB, RPGRIP1, ADAMTSL1, ACSM3, STK33, IQCM, OCIAD2, RTKN2, TEX14, FAM114A2, GABRP, CTSS, CPLX2, NDUFA12, MED12L, SLC7A2, GPSM2, DCT, C1QTNF6, PLEKHM3, FOXA3, DOCK2, CRADD, IGFBP2, CRTAC1, SH3GL3, CPS1, LRRCC1, MROH2B, LRCH1, SUN5, NPAS3, C5orf34, ESM1, ARFGEF3, PIGN, ADCY8, C1orf105, C6, FASTKD3, TBC1D5, PLSCR5, LGALS9, CR1L, MCF2L, HSD17B13, LRRIQ3, KIF26B, LIMS2, IGFBP7, DAW1, MAML2, NCR3LG1, CNBD2, TAB2, AKAP13, PRR11, SACK1B, DOK5, RASGRP3, MEI1, CPN1, NHSL1, CFAP251, TMPRSS4, CHRNA9, QTGAL, ACP3, LRP6, RFFL, PAK2, HELZ2, ACOT12, MTHFD2L, UNC13C, ZP3, DNAH5, NKD1, HSF2BP, ALPK3, STARD9, TEX9, ZNF311, UGT2B7, C1orf50, KLHL14, ANK1, GARRE1, CAPN5, BNC1, ZIC1, BTBD9, ADAMTS12, KCNMB2, HTR4, LPIN3, RETSAT, CACHD1, AQP9, DDX4, TEKT5, PTPRK, SORBS3, MYBL2, ITGA6, RASSF8, GRK3, SCARA5, FAM227B, PRICKLE2, PAX5, PALD1, ROBO1, PTPRG, LSAMP, XXYLT1, TDRD9, FAXDC2, BTLA, FILIP1L, AOPEP, PNLIP, PRKACB, POLI, SDS, LYN, CCDC178, PTPRT, EBF3, GDNF, RNF180, EBPL, SLC38A4, CCDC102B, CDK5RAP2, KRT9, SLC22A3, ACADL, GAD2, ADGRL2, ZNRF2, SCNN1B, ZHX2, ADARB2, ADAM12, CD274, TUSC3, FANK1, PHLDB2, ANKRD6, CPA6, CKMT2, PACSIN2, COL4A2, PLEKHA7, RNF182, TPK1, LTBP1, CMTM7, XIRP2, DIP2C, DYTN, CPE, ESRRB, GLB1L2, C8A, CBLB, SLC26A7, KCNK13, NSG1, GGACT, TLCD3B, PSD3, HIP1, DYM, PLPPR1, STK32A, CHRNB4, INTS12, OSMR, EPS15, TTC28, PCSK5, PKDCC, NEBL, VAC14, TSPAN19, KLHL3, ADGB, ALOX5, ARHGAP18, SLC13A2, CIT, NOX3, ERBB4, TESMIN, SLIT1, RASSF2, ACE, CTCFL, DPYD, KIAA1958, MCF2L2, PPCDC, TSHZ2, GCM1, EHHADH, GRK4, CNTN4, DZANK1, SDC2, SLC39A11, CD22, NCBP3, ANKUB1, TBC1D32, PPHLN1, SP140, ATP13A4, NKAIN3, FYCO1, SLC2A9, RPS6KA5, STK39, ILDR2, SMYD1, SLC49A3, LRRC36, SLC35F3, MPDZ, FHDC1, DCDC2C, NXPE2, TTLL2, CTNNA3, SLC15A2, CDH18, JAK2, ZNF827, ASIC2, BCKDHB, DGKB, TNFAIP3, RALGPS1, XDH, AGBL3, LRP2, HMBOX1, ZNF846, EVC2, B3GNT5, CNGB3, SHQ1, C14orf39, ZNHIT6, RUNX2, BTD, TGFA, MYOF, CMTM8, RELB, AHRR, LATS2, TJP2, EBNA1BP2, TTLL1, CASS4, MTUS1, MEIOB, TASP1, CNTNAP2, RHAG, FARS2, NEK6, CHEK2, PRR27, FCHSD2, SHB, RNF6, EVA1A, IQCF3, NMU, CHST8, CREB5, PAX3, ANKEF1, ZDHHC19, MYO16, OCLN, GDPD4, SERPINB1, ATP11A, A1CF, KATNIP, IRAK3, OAF, MCTP1, FER1L6, HCK, DKK2, IL15, PLIN2, SPATA22, EEF1AKMT1, PEX14, FSHR, NFATC3, CLIC5, PXDNL, ANO6, PWWP2A, RUNX1, ATP10B, VCAN, PRELID2, VWC2, CPQ, DERA, SPAG17, NXPE3, BICC1, GMDS, DARS1, OTOGL, FRMD3, OTOF, CEP164, PARD6G, MPPED2, ASCC1, IGF2BP1, CASP1, EGFLAM, GREB1L, FBXL7, HSPBAP1, SLCO6A1, EVI5, SH2D4A, ZNF20, SCAPER, IL16, IRX1, F5, BDH2, RNF214, GAS2, ARHGAP42, GHR, SCUBE1, PGM5, CROCC2, CECR2, NHLH2, NFE2L3, SMTNL2, RARS2, ANKRD29, KRT72, NDST4, ARHGEF28, BCL2L14, TMEM132D, FOXP1, HDC, RNF217, GARIN1A, NLRC3, CEP152, CUZD1, NRG1, PLD1, RNF38, ZNF804A, GLO1, CLDN10, ZNF385D, RBL1, CLGN, TRDN, DAPP1, CD46, PIF1, DIP2B, WDFY2, UMODL1, TGFB1I1, DHRS7, GRID2, SYK, SPMIP4, DLC1, FHAD1, IFT74, CILK1, EPHA3, NXN, PKIB, ITGAV, AEBP2, TIAM2, TULP3, CYP24A1, RELL1, NUCLEOLIN, FBXO30, DMRT1, PAWR, ALPK1, SGCZ, ACTA2, ARHGAP15, TMEM182, RNF17, DIAPH3, IFIT1, WIPF3, HLA-DPA1, EDIL3, VAV2, CYP3A43, C9, PLA1A, RMDN2, ABCD4, MATN2, LPP, PID1, CEP112, LRIG1, ZKSCAN7, UNC79, FRMPD2, TMEM217, FAF2, MTFR1, NUGGC, TPO, TMEM260, HAS2, ABCC4, CDC42BPA, TDRD5, CCDC8, EIF3E, ARG1, TMEM143, ARMC3, FAF1, PTPRM, PLSCR1, ZBBX, STON1-GTF2A1L, SLIT2, ENTREP2, ZNF516, QRSL1, KL, RFX6, ALCAM, CAMK1G, PHKB, IL1RN, MMP2, CEP128, TMEM51, SHCBP1, STPG1, DPPA2, HAPLN1, TLR4, MLPH, CFAP57, MRE11, CDH22, RAB27A, TRAPPC3L, RBM20, SLC24A1, WDR93, INSC, SH3RF2, MRC2, CCDC60, WDR88, TOP1MT, FAM222B, PCNA, EMC3, ST3GAL5, TRHR, EPB41, WDPCP, TRIM5, LAMP5, TIAM1, ETFBKMT, CRISP1, SLC6A11, CRIP3, SLC1A3, CEP83, LHFPL6, NEDD4, BMP2, STPG2, NLRP14, SYNE2, SP110, CALCR, EPS8, KCNJ16, METTL25, KCNB2, ZNF423, PRDM5, ELMO1, SH3RF1, SELE, SFR1, GARIN2, FIGLA, PDE1A, RHBDD1, OPN4, TNNI3K, LRRC3B, PKD2L1, SLC17A3, DRC1, VRK2, TBC1D2, PRMT8, ARHGEF10, ZAP70, CAPS2, THEM4, SH3PXD2A, WT1, BLMH, ABCA12, SEMA3E, PLA2G2F, CEMIP2, RGS17, SMAD6, PTPRD, TTLL9, STARD13, LTBR, NBEA, IL10RA, MPZL1, APBB1IP, USP6NL, SPMIP7, SLC25A21, C12orf42, APOLD1, C8orf74, MAP2K1, FAHD1, NOSTRIN, BPGM, NFYA, CGNL1, LMNTD1, CCDC83, SLC27A6, LYPD6B, TNC, GATAD2A, IL6ST, TMEM209, PLB1, ESR1, SLC18A2, LEF1, PZP, UBXN2A, MSRB3, CDH19, SGPP2, PIK3AP1, TOP6BL, BEND7, SLC39A12, PLA2G12B, LRRIQ1, LIN54, JHY, PIWIL3, DNAI3, TYR, SAMSN1, HCRTR2, SLC14A2, TOR1AIP1, KNL1, ATP8B4, CENPK, SMAD9, RASGEF1B, RAD51B, SLC29A1, CYP4X1, SLC46A3, COQ7, CASP9, SLC5A1, CHRNA5, WWC2, TWIST1, SAXO1, CAMKMT, SH3BGRL2, FA2H, SALL4, TENM4, RBBP8, PSMB9, ANXA3, KDM4C, CCBE1, CLIC4, PLCG2, CPNE4, TTR, NEGR1, EIF5A2, HNMT, MRPL33, KYNU, STYX, ZNF267, MUSK, DDX31, E2F7, PLCH1, CIROZ, EGLN3, SEMA5A, LAMB4, GLRA3, ITGA8, TMEM117, MSH4, MYO3B, CCDC192, CCDC91, HS3ST3A1, HPGD, BCHE, TET1, SLC4A8, ALDH1L1, SMAP2, PRKG1, LAMA3, GASK1A, MYBPC1, ITPR3, CLUL1, ESRRG, ADK, SBF2, SERINC2, PRR5L, HJV, PARD3, LIN7A, CHN2, CCSER1, ADAT1, ABCB4, FGD3, ZNF480, LRRK1, STX8, C2CD2, ANP32B, ZFAND4, PAM, KLHL27, NEB, YIPF7, MYO5B, UTRN, WDR70, ALDH3A1, ANKRD55, SPATA6, ALOXE3, CIMIP2C, PDILT, ASPH, SNX13, CCDC191, PLEKHG1, GAL, NRAP, SH3BGR, PARP4, NEK1, PPP1R1C, FLT3, TARS3, BRD8, VWA3B, NT5DC1, TXLNB, ADGRD1, DAB1, IGSF11, VAV3, PTGS1, AOAH, VMO1, TRPV6, MSI2, LRRC74A, SEM1, TRIM58, PPFIBP2, KAT2B, ARHGAP27, ADTRP, ZNF473, DNAH11, TMEM74, RNF185, ARHGAP24, UACA, DDC, ANLN, MORN1, ELMO2, SI, MAML3, BMP5, ACOX2, TSEN2, SGCE, ANGPT1, EXOC2, CSPG4, NCKAP5, TGM5, COL9A1, RORB, DNAJB13, BTG2, EYS, RASSF9, BTBD16, TBC1D1, LIPC, HAVCR1, IZUMO2, LTBP2, NOS1AP, PHLPP1, ATRNL1, RIPK4, SPRTN, VCAM1, ERICH1, UBIAD1, PDZRN4, PHACTR2, CD96, ANO2, CD109, PHF21B, CRYL1, RNF122, INSYN2A, SLCO5A1, TTLL6, ERBIN, LRRC4C, EIF2B5, TRIQK, ADORA1, BARHL2, PRKAA1, KCNAB1, GPR149, KLRD1, SLC5A9, LRRC52, PRDM16, FOCAD, A2M, MAGI2, CDC14A, BCAR3, HBG2, ANKRD42, OCA2, HAP1, IMMP2L, DDX50, FBN2, KCNC4, DUS2, EMCN, MAP2K5, GLI3, TECRL, RNF43, FRK, ZMYM1, GFRA1, TAF4B, PRKCH, CRB1, HAPLN3, CDKN2B, NTRK1, SPTLC3, TOX, PIK3C2A, SLC35F4, OAS2, AHSP, GLRX, TSPAN8, RBMS1, ST6GALNAC2, FAM91A1, CR1, HFM1, LPAR1, ATOSA, FIRRM, PSMA5, CEACAM4, UQCC2, CIMAP3, ACKR2, SH3TC2, ESRP1, MDGA1, CADPS2, IL19, TMC3, RFTN1, RPA2, PDE3A, LIMK2, CSMD3, FKBP5, CALD1, ANKRD7, ATP8A2, CYP39A1, KCNS3, MECOM, AKNAD1, FBXO39, TENT5A, EDARADD, GLRX3, SOX6, TEC, ROR2, KLHL1, NMT2, NECAB1, MAL, SP100, CYP3A4, DNAJA4, SULT1C2, CHP1, ACMSD, LRIG2, ITGAM, PIK3R5, L1TD1, ACSL6, ACSS1, RNF152, SLCO2B1, CENPQ, IRF4, SLC25A20, HIVEP3, RANBP17, ZNF518A, ELOVL7, SMYD3, PKHD1L1, ABCD2, KCNAB3, DOCK8, RERGL, AQR, CCNE2, CCDC18, ADGRL3, FBP1, SLC15A1, ALOX12, MAMDC2, DLG2, SMC2, TANC1, CYP8B1, NKD2, PRMT3, SERPINB9, ZNF619, ARSB, ICOS, PGLYRP2, TMTC4, CCN6, CD69, RBPMS, DHRS9, SGMS1, TFPI2, HABP2, MDGA2, PATJ, ERCC4, ZFHX4, GRM8, SOX5, RPH3A, E2F2, PNLDC1, HDAC9, TGDS, CCDC38, CLSTN2, LHX6, FRMD4B, PAPPA, FMO1, PARVA, TXNDC11, BRCA2, IKZF2, MAGI3, ACVRL1, BMP1, LDHC, PTGR3, BBOX1, RAB27B, SLC13A3, HNF4G, PIPOX, CCDC90B, APLF, CATSPERG, SCN11A, LARS2, LZTFL1, SNX5, ABCC1, BTC, CDON, CFAP70, PDLIM5, HSF5, RPF2, CHD7, ATP6V1C2, ARHGEF26, LAPTM5, STIM1, DGKG, CIMIP4, RAPGEF1, PDSS2, CNDP1, CRIM1, ZRANB3, CPT1A, SPACA3, CCDC33, CPB2, RAG1, SLFN5, FCRL6, GALNT14, CDH20, CFAP77, CCNG2, COL4A3, ASB15, NPFFR1, NSMCE2, TP63, LPAR3, ESR2, TM2D1, KHNYN, DNAH17, SH2D2A, WWTR1, CERT1, SSR1, RBKS, GRHL2, TLR3, CLEC1A, TGM3, INPP4B, ZBED5, KCTD8, SEL1L2, APPL1, PELI2, ADAMTSL3, KIAA1328, TRIM38, AQP7, PPFIBP1, CUBN, NTS, COL19A1, NDUFAF6, TMEM132C, PCDH9, DNAH9, ATG7, ZNF556, DSC3, DNAH8, AKAP19, SNX31, CD86, CEP44, ZEB1, ABCB5, FABP6, UST, PLCL2, ACSS3, WDR41, ZNF165, ADGRF3, TSPAN2, CGAS, CYP4V2, ATP9B, ANTXR1, BST1, VAT1L, VGLL3, ACTL8, SGCD, MGAT4C, ZCWPW2, NINJ2, SDHAF3, FER, OSBPL9, CLDN16, TFCP2L1, DCP1B, IL1R1, MOXD1, PAPSS2, DCLK2, FGF7, LMO7, LMCD1, COL3A1, ZBTB20, PAQR5, GML, TAF1A, STX2, GPATCH2, IQCH, EPHA5, LCA5L, PAQR7, MYLK4, MMD2, TRPC4, TRIM55, WDR64, TMEM64, CLEC1B, EDEM2, ADPGK, PLD5, PALLD, PDE1C, PLCXD3, ADAMTS6, DHFR, N4BP2, LRFN5, C5, EYA2, FERMT1, ARHGEF3, LRRC1, XKR9, GCSAML, PIGK, PPARG, KLK15, SLC2A14, LAPTM4B, FGF2, TNFRSF10C, CYP2C9, STOX1, DNAH7, SYCP2L, FPR1, NTNG1, PTP4A1, DYRK4, GPC5, PDE6C, YAP1, MEGF10, ZNF33A, CCNJL, FBXW11, MCPH1, MOSMO, CYP7B1, LUZP2, TPX2, SLC9C2, CIB2, ALDH1A2, SEC63, ENTHD1, CTNNA1, IL1R2, DPY19L4, ARIH1, SLCO1C1, LMX1A, CORIN, NIPAL2, RPL39L, TNFRSF10A, THSD7A, NSRP1, GCLC, UBE2D2, PDLIM3, MITF, PHF11, IWS1, GMNC, MARK4, NEK11, MKRN2OS, HK2, TNIK, SLC3A1, BRDT, TGFBR3, ZNF555, SPTSSB, CASR, NFKBIZ, ELF5, SCML4, FHOD3, ATP8B1, MOBP, ATE1, CATSPERE, LRCH3, BTN3A1, SLC12A1, DLEC1, CFAP97, LEP, CCDC171, DDX60L, PRMT7, NPR3, ABCB11, TBX21, REC114, MYT1, HIGD1C, OSBPL10, FLT1, PCNX4, PRKN, EPAS1, CCR3, LAIR1, CAPN14, TAOK3, CARD8, TRIB3, SERPINI2, ABCC9, PAG1, LIN28B, TRPV2, CDH1, ITGB4, CEP63, FHIP1A, DNASE1L3, SEC31B, BRIP1, LRRTM4, PRTG, MYOCD, CNTLN, TMTC1, RAB37, VILL, CLXN, TBC1D16, TM4SF4, CHRNA6, EFCAB12, SLC45A4, CNOT10, ROR1, PHGDH, GSTCD, FNDC3B, ACSM2A, TFAP2C, GYG1, XKR6, SPATA16, LGSN, ARL15, FANCC, CLYBL, DNAI7, EPYC, LMNA, HESX1, KIF13A, LEPR, BMPR1B, BCL2L11, DPP4, OAS3, PRCP, ADAMTS16, LGR4, ANXA5, GRK5, MYRFL, TSPAN12, MACROD2, FNDC1, USP54, TMEM233, PAH, GLDN, IFI44, ZNF618, CELSR1, CEP70, PTPRC, NEK5, TTC27, PDLIM1, PLPP3, BMP6, ADAM18, ZNF638, PLSCR4, SDR42E1, NCBP2, GPLD1, MSR1, LRRC9, EXD1, NLRP1, AP1S3, SYCP2, SCD, KIF15, CNMD, PDCL, VWA7, ABCA13, NOS1, GDPD5, RREB1, BBS9, OTOG, FAM110B, USP3, TBC1D22A, CYTIP, CD53, PHLDA1, SH2D4B, CEMIP, CRYM, DISP1, IL31RA, TPH1, MIS18BP1, TGFB1, LRMDA, FBN1, TOPAZ1, PKHD1, MBNL2, VWA5B1, ERC1, ANKRD44, TRIM21, RBM47, USH2A, OBI1, CDH3, ASB13, SLFN11, NEK3, ATP13A5, BACH1, EML1, RPH3AL, RBMS3, SLC8B1, C1S, SELENOI, ACSF2, EMP2, SERPINB6, SLC12A3, SRGAP1
